Paper: PMC5849633
Gene lists read by software from the paper's tables and supplementary files (Rummagene). Names were converted to human gene symbols, whatever the organism studied; row order is not kept.

Column: 41467_2018_3348_MOESM5_ESM.xlsx-SUPP_DATA_2-Unnamed_3
Caption: CXCL1**2**  Supplementary Data 2
Genes (412): A2M, ACAN, ACTA2, ACTC1, ACTG2, ACYP1, ADA, ADAP2, ADCY1, ADCY3, ADCY4, ADCY5, ADCY6, ADGRA2, ADGRF5, ADGRL3, ADIRF, ADRA2B, AFAP1L2, AFF2, AGRN, AGT, AKAP6, ALDOB, ANGPT1, ANGPT2, ANGPT4, ANKRD40, ANO1, ANO3, AOC3, APOLD1, ARHGAP15, ARHGAP24, ARHGAP26, ARHGAP29, ARHGDIB, ARHGEF17, ARHGEF39, ARHGEF7, ARPC1A, ARPC5, ARRDC2, ASB2, ATP10A, ATP1A2, ATP1B2, ATP2B4, ATP8B1, BAIAP2L1, BCAM, BECN1, BLOC1S1, BMP2, C12orf75, C1QTNF1, C20orf141, C20orf202, C2CD2, C3orf70, CABP1, CACNA1C, CACNB2, CALD1, CAMK2G, CAMK2N1, CAP1, CAP2, CAT, CAV1, CAV2, CBFA2T3, CBL, CCDC102B, CCDC107, CCDC141, CCDC3, CCL21, CD163L1, CD248, CD36, CD37, CD4, CDC42EP4, CDH13, CDH6, CDS2, CELSR2, CENPO, CETP, CFL2, CHMP4C, CLDN7, CLIC1, CLMN, CLTCL1, COL18A1, COX4I2, CPM, CRIP2, CS, CSPG4, CSRP2, CYP4X1, CYSLTR2, CYSTM1, DAAM2, DBNDD2, DCLK3, DENND3, DENND5A, DGKB, DGKD, DGKG, DHX16, DLC1, DLX5, DLX6, DOCK10, DOCK8, DPH3, DPY19L2, DSTN, EBF1, EDNRB, EFHD1, EFTUD2, EGFLAM, EHD2, ENPEP, ENTPD1, EPAS1, EPB41L1, EPHA3, EPHX3, EPS8, EPS8L1, ESAM, ETS1, EZR, FADS3, FAM241A, FAM76A, FCGR2A, FGD4, FGF1, FILIP1, FLT1, FOXL1, FOXN2, FRMD3, FXYD6, GAB3, GABRG1, GGTA1, GJA4, GJC1, GPBAR1, GPM6B, GPR19, GPR4, GPRC5C, GRID1, GRK3, GRK5, GUCY1A1, GUCY1A2, GUCY1B1, HAO2, HBB, HEYL, HIP1, HLA-F, HRC, HSPA2, HSPB7, HTR1F, HYAL1, IFFO2, IL7R, INKA2, INPP4B, INPP5A, IQSEC2, IRAG1, ITGA4, ITGA7, ITIH3, JADE1, JAG1, JPH2, KCNE4, KCNK17, KCNMB1, KCNQ4, KIAA0040, KIF4A, KLHL23, KLHL30, LAMA5, LARP1B, LBH, LDB3, LGALSL, LGI4, LGR6, LHFPL6, LIMD1, LINGO1, LMOD1, LRRC10B, LRRC8B, LZTS1, MAP1B, MAP2, MAP3K1, MAP3K20, MAP3K7CL, MAPRE2, MARK1, MCAM, MEF2C, MEF2D, MGAT3, MGLL, MICAL1, MKI67, MOCS1, MRTFB, MSN, MT1A, MTHFD2, MUSTN1, MYH11, MYL4, MYLIP, MYLK, MYO1B, MYOM1, MYOZ1, NAB1, NCAPH, NCF2, NCKAP5, NECTIN1, NES, NEURL1B, NFASC, NIBAN1, NID1, NIPSNAP3A, NOTCH3, NPTN, NRARP, NRIP2, NTF3, NTRK2, NUDT4, NUDT4B, OAZ2, OLFML2A, OPA3, OR51E1, OR51E2, OSTF1, P2RX1, PACSIN2, PAG1, PALD1, PARD6B, PARM1, PCDH1, PDE1A, PDE3A, PDE4C, PDE9A, PDGFA, PDGFB, PGF, PGGHG, PHF5A, PHLDA1, PHOSPHO2-KLHL23, PIP5K1B, PLA2G4C, PLA2G5, PLCE1, PLCL1, PLN, PLXDC1, PLXND1, PMEPA1, POPDC2, PPARGC1B, PPP1R12A, PPP1R12B, PPP1R12C, PRDM16, PRKG1, PSMC5, PTEN, PTK2, PXDNL, RAB41, RAP2A, RARB, RASGRP2, RASL12, RASSF4, RBM20, RBM24, RBPMS, RBPMS2, RCSD1, RELL1, RGL3, RGS5, RGS6, RIPOR2, RIT1, ROCK1, RSU1, RUNX3, RXRG, S1PR3, SCAND1, SCN3A, SCN4B, SDHC, SELENBP1, SEMA5A, SEMA5B, SERPINI1, SGCA, SH2B3, SH2D3C, SH3KBP1, SLC16A12, SLC2A4, SLC2A6, SLC35F1, SLC38A11, SLC51B, SLC6A1, SLC6A9, SLC7A2, SLCO1C1, SLCO3A1, SMAP2, SMC6, SMG7, SMIM12, SMURF1, SNN, SNX31, SOD3, SORT1, SOX13, SPECC1, SPRY4, SPTB, SRGN, SSTR2, STARD13, STAT4, STEAP4, STIMATE-MUSTN1, STOM, STOX1, SYNGR2, SYNM, SYP, SYT11, SYTL2, TACC1, TBX15, TBX2, TDO2, TENT4B, TESC, TINAGL1, TMC4, TMEM38B, TMEM74B, TMT1B, TMX1, TNFAIP1, TNFRSF10D, TNS1, TOB2, TPPP3, TPX2, TRAK1, TRPC4, TRPC6, TRPV2, TSN, TSPAN12, TSPAN14, UBA2, UPB1, UTRN, VASP, VIPR1, WBP11, WDR44, WWP2, YPEL2, ZFHX3, ZNF239, ZNF3, ZSCAN32

Column: 41467_2018_3348_MOESM4_ESM.xls-Supp_Data_1-Unnamed_2
Caption: In order to uncover CAF-S**1**  Supplementary Data 1
Genes (654): ABCA1, ABCA10, ABCA6, ABCA9, ABCC3, ABCG1, ABLIM1, ABLIM3, ACAA2, ACACA, ACSF2, ACSM1, ACTR3C, ACVR1C, ADAM22, ADAMTS16, ADAMTS18, ADAMTSL1, ADCY2, ADGRF4, ADGRG6, AEBP1, AFDN, AHNAK2, AKR7A2, ALDH1A1, ALKAL2, ALPK2, AMPD3, ANG, ANKH, ANKRD16, ANKRD20A1, ANKRD35, ANO4, ANTXR1, ANXA9, APOD, APOL1, ARHGAP20, ARHGEF26, ARHGEF28, ARL4C, ARL9, ARMC9, ARNT2, ART5, ASAP3, ASIC1, ASTN2, ATP1B1, ATP8A2, AVPI1, B3GALT2, BAALC, BCAT1, BDKRB2, BEX2, BHLHE41, BHMT2, BICC1, BMP6, BMPR1B, BNC2, BOC, C14orf132, C1QTNF3, C1S, C20orf203, C22orf31, C6orf132, C7, CACNA1G, CACNB4, CADPS, CAPRIN2, CCDC148, CCDC170, CCDC39, CCDC8, CCDC80, CCL11, CCN1, CCN2, CCN4, CD200, CD34, CD55, CDC42EP3, CDCP1, CDH11, CDH23, CDH5, CDHR1, CDON, CDSN, CEMIP, CERCAM, CES4A, CFAP119, CFAP251, CFAP44, CFAP96, CFH, CFHR1, CFI, CGNL1, CHAD, CHD3, CHDH, CHI3L1, CHL1, CHN2, CHPF, CILK1, CILP, CILP2, CLCF1, CLCN4, CLCN5, CLDN1, CLDN18, CLEC2B, CLIC6, CLMP, CMKLR2, CMTM3, CNKSR2, CNTN1, COL10A1, COL11A1, COL12A1, COL16A1, COL1A1, COL1A2, COL3A1, COL4A6, COL5A1, COL6A3, COL8A1, COL8A2, COLEC12, COMP, COPZ2, CPVL, CPXM1, CPZ, CRABP2, CREB3L1, CRHR1, CRISPLD1, CRYL1, CSGALNACT2, CST2, CSTA, CTHRC1, CTIF, CTSK, CXCL12, CXCL14, CYP1B1, DAB2, DAPK1, DCDC1, DCHS1, DCN, DENND5B, DIO2, DIP2C, DKK2, DLG2, DMKN, DNAH14, DNAH6, DNM1, DNM3, DOCK9, DPEP1, DPYSL3, DRC11, DRICH1, DSC2, DSC3, DSG2, DUSP6, EFEMP1, EFNA4, EGR2, EGR3, ELAVL2, ELMO1, EME1, EMILIN1, EMP1, ENC1, ENPP1, EPB41L3, EPB41L4B, EPHB2, EPHB3, EVA1A, EVC, F2RL1, FAIM2, FAM110C, FAM114A1, FAM133A, FAM180A, FAM20A, FAM229B, FAM3C, FAP, FAT4, FBLN1, FBLN5, FBN1, FGD6, FGF9, FGL2, FIBIN, FKBP11, FKBP14, FKBP9, FLRT2, FMO1, FMOD, FNDC1, FOXO1, FOXP2, FZD1, FZD8, GALNT12, GALNT13, GAP43, GAS7, GASK1B, GCH1, GCKR, GDF10, GFPT2, GJB2, GLI1, GLI2, GLIPR1, GLRB, GLT8D1, GLT8D2, GM2A, GOLGA8A, GOLGA8B, GPC3, GPM6A, GPR68, GPX8, GRAMD2A, GRM7, GSE1, GXYLT2, HAS2, HECW1, HEPHL1, HGF, HLF, HMCN1, HMGA2, HMOX1, HOMER1, HOXC10, HS3ST3A1, HS6ST1, HSBP1L1, HSF2BP, HSPG2, HTRA1, HTRA3, HYDIN, IGF1, IGFBP3, IGFBP6, IGIP, IGSF11, IL16, IL1R1, IL20, IL20RA, IL27RA, INSYN2B, INTS5, IRS1, ISLR, ISM1, ITGB5, ITGB8, ITGBL1, ITPR3, IVNS1ABP, JAM2, JCAD, JUP, KCND2, KCNIP1, KCNIP2, KCNK1, KCNK2, KCTD12, KDELR3, KIAA1210, KIAA1217, KIF24, KIF26B, KIF5C, KLHL3, KLHL31, KLHL4, KLRB1, KREMEN1, KRT80, KRTCAP3, L3HYPDH, LAMA1, LAMP5, LARP6, LATS2, LDLRAD2, LEPR, LGR5, LIF, LIMCH1, LIMK1, LIMK2, LMAN1, LOX, LOXL1, LOXL4, LPAR1, LPAR4, LPCAT2, LRRC15, LRRC3B, LRRC4C, LRRC55, LRRC61, LRRN1, LRRN2, LRRN4CL, LSAMP, LTBP2, LUM, LUZP2, LXN, MAGEL2, MAN1C1, MAPK11, MAST4, MCF2, MDK, ME1, MEDAG, MEIS2, MEOX1, MFAP2, MFAP5, MGST1, MIS18BP1, MLF1, MME, MMP19, MMP2, MORF4L2, MORN3, MOV10L1, MOXD1, MPP2, MRAS, MRC2, MSI2, MTUS2, MUC12, MXRA5, MXRA8, MYCBPAP, MYCN, MYH10, MYOZ3, MYRF, MYRIP, NALCN, NALF1, NAV3, NCR3LG1, NDP, NEDD4L, NEGR1, NEK6, NHSL3, NINJ2, NLGN1, NLN, NOD1, NOVA1, NOX4, NPC2, NR2E3, NRK, NRP2, NSG1, NT5E, NTM, NTN1, NUCB2, NUDT10, NUDT14, NUGGC, OGN, OLFML3, OMD, P4HA1, P4HA3, PALLD, PALMD, PAPLN, PAPSS2, PAQR5, PCDH7, PCNX2, PDE6B, PDGFC, PDGFRA, PDGFRL, PDLIM4, PDPN, PDZRN3, PENK, PGM1, PHKA1, PI16, PID1, PIK3R2, PKD1L2, PKIA, PKP2, PLA2R1, PLBD1, PLCD3, PLEKHA5, PLEKHA6, PLOD2, PLPP2, PLPP5, PLXDC2, PLXNC1, PNMA8A, PNMA8B, PNOC, PODN, PODNL1, POU2AF3, PPFIBP1, PPP1R13B, PRDM6, PRICKLE1, PRKCI, PRKCQ, PRKD1, PRNP, PROSER2, PTGDS, PTGER2, PTGFR, PTGFRN, PTGIS, PTGS2, PTHLH, PTK7, PTPDC1, PWWP3B, PYCR1, RAB27B, RABGAP1L, RARRES1, RASGRF2, RASL11B, RASSF2, RASSF8, RASSF9, RBP4, RCN1, REL, RGS7, RHOBTB3, RHOU, RIN2, RMI2, RNASE1, RNF125, RNF144A, RNF207, RNF212, ROBO2, ROBO3, ROR2, RUNX1, RUNX2, S100A10, SALL4, SAMD12, SAMD3, SAT1, SCAMP5, SCARA5, SCARB1, SCG2, SCN2B, SCN8A, SCUBE2, SDC1, SDC3, SEL1L3, SEMA3C, SEMA6A, SEMA7A, SERINC5, SERPINA5, SERPINE1, SERPINE2, SFRP2, SFRP4, SGCD, SGK2, SH2D4A, SH3BP5, SH3D19, SH3PXD2B, SHB, SHISA2, SHROOM3, SIGLEC11, SKIL, SLC12A8, SLC13A5, SLC16A1, SLC19A2, SLC1A3, SLC20A1, SLC27A6, SLC41A2, SLC44A1, SLC44A5, SLC4A8, SLC6A6, SLC7A14, SLC7A3, SLC9C1, SMARCA2, SMCO2, SMO, SMPX, SNAP91, SNX9, SORCS2, SPIN2A, SPINK5, SPOCK1, SPON1, SRGAP3, SRPX2, SRRM3, SSC5D, ST3GAL5, ST8SIA2, STARD3, STEAP2, STK32A, STON2, STPG2, SVEP1, SYT1, SYTL4, TAFA2, TAFA5, TANC2, TBKBP1, TCEAL2, TCEAL5, TDRD10, TENM1, TENM2, TENM4, TGIF1, THBS2, THSD7A, TIMP1, TIMP2, TLN2, TLR1, TLR4, TMEM144, TMEM200A, TMEM215, TMEM243, TMEM45A, TMEM92, TMEM98, TMTC2, TNFRSF10B, TNFSF10, TNFSF14, TNFSF4, TNIK, TPBG, TRABD2A, TRIM14, TRIM9, TSGA10, TSHZ2, TSKU, TSPAN6, TSPAN8, TTC14, TTC17, TTC3, TTC39C, TXK, TXLNB, TXNDC16, TXNDC5, UAP1, UBXN10, UCHL1, UNC5B, USP14, VAT1, VCAN, VDR, VEGFC, VSNL1, WEE1, WHRN, WNT2, WNT4, WNT5B, XYLB, ZFHX4, ZFP36L2, ZFP64, ZMAT1, ZNF106, ZNF117, ZNF334, ZNF385B, ZNF436, ZNF676, ZNF814, ZNF98
